Paper: PMC8478222
Source: Rummagene, which extracts columns of genes from supplementary tables. Genes are given as human symbols even where the study used another organism, and not in the table's order.

Column: pone.0257784.s002.xlsx-Sheet1-Symbol
Caption: This meta-analysis identified 283 DEGs at FDR<0.05 and log2FC>1 (**S2 Table**)  A complete list of differential expressed genes in airway epithelium after SARS-CoV-2 infection identified in meta-analysis.(XLSX)  Click here for additional data file
Genes (254): PECR, ZKSCAN4, MTFP1, RIBC2, APOBEC3B, CFAP161, LOXL4, CSF2, IL17C, PPARGC1A, PCDHAC1, DNAH1, FBXO10, C6orf118, ALDH1L2, TCHH, RBM14-RBM4, MUC21, GATA2, DHRS4L2, ODAD4, FBXW10B, CFTR, CXCL10, MCTP1, MAP1A, PEDS1-UBE2V1, SLC13A5, CCL20, CD70, TRMO, RIBC1, SERPINB2, TUBB2B, VNN1, CYP4X1, UPK3B, TMEM106A, ZNF114, TNFSF9, SDK1, GBP5, NID1, CFAP57, CD14, WDHD1, ZWILCH, EGF, SAXO6, SPRR2F, SPESP1, MNS1, BNIPL, ERICH5, AK8, DUSP8, KBTBD7, DRC10, POU6F1, ZNF440, ALPL, DUOXA2, KRT4, SLC25A19, FGD3, CXCL5, SPRR2A, NRIP3, CA7, MAPK15, SPACA9, H2AC11, ITGB3BP, SPIN4, IL7R, GLT8D2, MAP3K19, ARPC4-TTLL3, FAM131C, LY75, CFAP70, ZNF488, TMEM232, CCDC146, IFI44L, CYP2J2, CFAP221, DAW1, FCHO1, CXCL6, HSD11B2, CXCL14, SLC5A3, RSAD2, RFX3, ZNF708, MFSD2B, SPINK1, HAUS4, SCN4B, CSGALNACT1, LYPD6B, RND1, ANPEP, CCDC3, TTN, CHI3L2, UGT1A4, TNFRSF9, DCAF17, ZBTB7C, SCNN1D, MTCP1, FMO3, SCUBE3, ZNF341, HAS2, PIERCE1, MAK, MXRA5, SPOCD1, MUC19, CROCC2, SPRR2B, ZNF785, EFHC2, PRIM2, ZFTA, CDC14A, RP1, MAP3K8, ZNF433, CFAP157, H3C6, CFAP53, DRC7, ZNF174, CCT6B, TRIM59, ING3, MUC15, AP4S1, NEK5, C11orf16, NRARP, ATP6V0A4, IL18R1, SPATA33, H2BC18, SAA2-SAA4, DUSP9, IL6, EIF4EBP3, CCDC180, PIH1D2, ATAD5, XYLT1, H4C4, LTF, PALM, FAM187A, CEL, SHISA2, S100A8, IFITM10, GSTA2, SERPINA1, TTLL9, APOLD1, ADRA2A, FABP6, BAIAP3, SPRR2D, GAS2L2, MAFB, CFAP74, SOX6, SPRR2E, IL36G, SLCO1B3, BCL2A1, H1-5, DNAL1, CORO1A, IL16, CCDC13, KIF11, CXCL8, TNFSF12-TNFSF13, MAN1C1, SYNE1, DNAH12, ENO4, IL2RG, MED30, TRIM36, SPP1, ZNF665, ATOH8, HKDC1, ECT2L, H2AC13, CIBAR2, RWDD2A, FAM89A, GKAP1, PNLIPRP3, ZNF816, LY75-CD302, DNAAF1, INHBA, CFAP77, ADO, TRIML2, ARMCX4, CMBL, CNNM1, PCDHGB7, TTC16, CDKL1, MORN3, IQUB, CFAP100, CXCL3, AKR1B1, CHDH, PTPRZ1, SLC25A33, RNASE1, ADAMTS15, HSD17B14, AKAP14, CXCL1, CSF3, CIMAP1B, FAM167A, FSD1L, ALG10, INPP5J, IFI44, DYNC2H1, PAQR6, TLN2, ZNF793, SPRY4, SERPINB4, MYO18A, PGLYRP4, H3C1, XAF1, TNFRSF19, GRK5, SLC16A7, LRRC4

Column: pone.0257784.s002.xlsx-Sheet1-ENSEMBL
Genes (263): CIBAR2, CFAP74, FAM187A, ZNF488, IL18R1, TMEM232, FMO3, ECT2L, CHI3L2, SLCO1B3, ZNF341, TNFRSF19, TNFSF12-TNFSF13, SAA2-SAA4, DRC7, H3C1, SCNN1D, KBTBD7, CYP2J2, CCL20, RSPH10B, MNS1, DUSP8, CNNM1, PCDHGB7, MORN3, SPRR2D, MTCP1, ALPL, SPP1, SPRR2A, CXCL1, ZNF785, PRIM2, ADO, ALDH1L2, LYPD6B, AKAP14, TCHH, FAM89A, CFAP161, DHRS4L2, TBC1D3, SCUBE3, CFAP70, ADRA2A, DCAF17, DNAL1, SLC5A3, PECR, CSF3, FBXO10, SCN4B, ZNF114, ARPC4-TTLL3, MXRA5, NPIPA5, IL16, LY75-CD302, PIERCE1, LY75, IL2RG, ERICH5, CFAP157, CDC14A, ENO4, ING3, NID1, SLC25A19, SERPINB2, WDHD1, RIBC1, H1-5, DNAH12, HSD11B2, TNFRSF9, CSF2, TNFSF9, SPINK1, CCDC13, CROCC2, XYLT1, IL7R, NRARP, PNLIPRP3, ZFTA, SAXO6, MAK, CFAP57, TRIM36, DUOXA2, RBM14-RBM4, ALG10, H3C6, ANPEP, IFITM10, MAPK15, INHBA, CFTR, CFAP77, PGLYRP4, EFHC2, HAUS4, LOC102724560, SPOCD1, AP4S1, ATP6V0A4, GRK5, MAFB, GBP5, TTLL9, KIF11, CEL, DRC10, PALM, TRIML2, NRIP3, KRT4, RWDD2A, S100A8, GATD3, CXCL5, ZNF665, MUC21, ATAD5, CXCL10, FAM131C, RFX3, H4C4, CXCL6, LRRC4, CDKL1, SLC13A5, ZNF433, CXCL14, SOX6, MUC15, CCDC180, GSTA2, HKDC1, FCHO1, LTF, H2BC18, CD14, GKAP1, MAP1A, SHISA2, CIMAP1B, TTN, INPP5J, SPRY4, CA7, HSD17B14, SPIN4, PIH1D2, TRMO, AK8, MUC19, CORO1A, KRTAP2-3, ZNF174, EIF4EBP3, SYNE1, PCDHAC1, SDK1, IQUB, MAP3K8, ADAMTS15, PAQR6, DNAH1, H2AC11, ZKSCAN4, PTPRZ1, RSAD2, CYP4X1, DNAAF1, SLC25A33, GATA2, SPESP1, SPATA33, H2AC13, SPACA9, MED30, HAS2, POU6F1, TLN2, RIBC2, FSD1L, ZNF816, BNIPL, RNASE1, IL17C, NEK5, UGT1A4, ZBTB7C, DEFB4B, ODAD4, DYNC2H1, CHDH, PEDS1-UBE2V1, C11orf16, VNN1, TRIM59, CCT6B, IL36G, TTC16, SPRR2B, CXCL3, F8A3, SERPINA1, IL6, FAM167A, LOXL4, FABP6, TMEM106A, CCDC3, DAW1, DUSP9, ZNF440, ATOH8, UPK3B, CD70, SPRR2E, CMBL, ZNF708, MAN1C1, ZNF793, ITGB3BP, SLC16A7, BAIAP3, AKR1C1, CFAP221, RP1, CFAP53, EGF, GAS2L2, IFI44L, FGD3, MTFP1, ZWILCH, MFSD2B, C6orf118, BCL2A1, ARMCX4, IFI44, CCDC146, AKR1B1, RND1, CXCL8, FBXW10B, APOBEC3B, APOLD1, TUBB2B, GLT8D2, MAP3K19, SPRR2F, CSGALNACT1, MCTP1, XAF1, CFAP100, SERPINB4, PPARGC1A, NPIPB11

Column: pone.0257784.s004.xlsx-Sheet1-ENSEMBL; pone.0257784.s004.xlsx-Sheet1-Gene
Caption: 46 FDA approved or clinical trial drugs (with data on drugs’ modes of action) (**S4 Table**)  Potential anti-SARS-CoV-2 drug targets with existing FDA approved or clinical trial drugs.(XLSX)  Click here for additional data file
Genes (15): IFI44L, CSF3, S100A8, CXCL8, ALPL, SYNE1, CCL20, IFI44, IL6, CXCL10, XAF1, CXCL6, SPRR2A, CXCL1, RSAD2

Column: pone.0257784.s005.xlsx-ToppNet-Unnamed_2
Caption: is then computed based on the aggregated values of all similarity scores (Table 2, **S5 Table**)  Ranking of the potential AD drug targets using (A) ToppGene and (B) ToppNet web tools.(XLSX)  Click here for additional data file
Genes (7): ALPL, IL6, CXCL8, CSF3, CXCL1, CCL20, CXCL10
